Gene lists read by software from the paper's tables and supplementary files (Rummagene). Names were converted to human gene symbols, whatever the organism studied; row order is not kept.

Genes (10): KLRD1, ESR1, CHSY1, SLC43A2, PSMD3, ZNF365, ASTN2, PPFIBP1, MRPL58, MRTFA
Column: 13058_2025_2126_MOESM1_ESM.xlsx-Table_S3-Unnamed_2

Genes (71): BOLA2B, WWTR1, ZBTB20, DLGAP1, NTNG1, GALC, METTL25, SACK1F, NPIPB4, TTC34, GNGT1, RAB31, FAM228B, IDO2, ZFPM2, TENM3, CROCC, DCDC2, KLRD1, ACADVL, CEP290, FRAS1, SORCS2, ROR1, SCAPER, TMEM52B, TBC1D16, PNPLA6, FUT9, PPFIBP1, DTNA, CUBN, FARS2, CLYBL, CDK10, SYT2, RSRC1, LRPAP1, USH2A, ABCC9, CAGE1, SLC38A12, CDKAL1, PSMD3, CDR2L, VCAN, AGBL3, AGPAT3, KIAA0513, IDUA, RAD54L2, MTUS1, PIK3C2G, LTN1, SATB2, MLIP, LRP1B, MACROD2, ROBO2, CHSY1, EPHA4, PRR16, MTSS1, DDX10, TCF7L1, SEC11A, SLC43A2, RBMS3, ASTN2, DOCK3, THSD4
Column: 13058_2025_2126_MOESM1_ESM.xlsx-Table_S4-Unnamed_2

Paper: PMC12639730
